Source: Rummagene, which extracts columns of genes from supplementary tables. Genes are given as human symbols even where the study used another organism, and not in the table's order.

Genes (290): ABCA4 ABCB1 ABCB11 ABCB6 ABCC2 ABCG1 ABCG2 ACACB ACAD8 ACADL ACE ACSM2A ADA ADH1B AGER AGRP AGT AGTR1 AK1 AK4 ALAS2 ALB ALDH1B1 ALDH1L2 ALDH2 ANGPTL4 APLN AQP4 ARG2 ATAD3A ATAD3B ATP1B1 ATP2A1 ATP6V0A4 AVPR2 BCL2A1 BDNF BGLAP BIK BIRC5 BMP2 BNIP3 BOLA1 BOLA2B BOLA3 BRCA1 C11orf65 CA4 CA5A CACNA1S CAT CAV1 CAV3 CCL2 CD36 CDH1 CDH23 CDK1 CDKN2A CDKN2B CEP55 CETP CFTR CHEK2 CKMT1A CKMT1B CLCNKA CNR1 COA4 COA6 COL7A1 COX4I2 CP CPOX CPT1B CPT1C CREB3L4 CTLA4 CXCL12 CYBB CYC1 CYP19A1 CYP24A1 CYP27A1 CYP27B1 CYP2D6 CYP2E1 CYP7A1 DAP3 DARS2 DHFR DHTKD1 DMGDH DNA2 DNM1 DTYMK EDN1 EGF EIF2AK1 EPAS1 EPO EPRS1 ERBB2 F2 FA2H FANCI FASTKD4 FGF2 FGFR4 FIRRM FLAD1 FLVCR1 FOXP3 G6PD GAL GAMT GAPDH GAREM2 GARS1 GATA6 GCAT GCLC GCSH GDF15 GHR GIMAP5 GJA1 GJB2 GLDC GPBAR1 GPT GSR H2AC7 HAMP HBA1 HBB HJV HKDC1 HMGA1 HMOX1 HNF1A HSPA5 HSPD1 HSPE1 IDH2 IFNG IGFBP3 IL17A IL2RA IL6 KCNJ10 KCNJ5 KCNN4 KIF5A KL L2HGDH LCN2 LDHA LDLR LEPR LIPA LMNB2 LPL LRAT LRRK2 LTF MAOB MARS2 MB MC4R MGME1 MMACHC MMP1 MRPL12 MRPL13 MRPL15 MRPL24 MRPL3 MRPL36 MRPL9 MSTO1 MTARC2 MTG1 MTHFD2 MTX1 MYH6 MYH7 MYO19 NAXE NDUFAF6 NDUFS6 NEB NEXN NHERF1 NIPSNAP1 NLN NME4 NOS1 NQO1 NR5A1 NUDT1 OAT OTC PARP1 PARS2 PC PCSK9 PDF PDK1 PDK4 PDX1 PGAM5 PGR PIF1 PKM PMAIP1 PMM2 PNPLA6 POLG2 POU6F2 PPARG PPARGC1B PPIF PRDX4 PRKAA2 PRKG1 PTRH2 PUS1 PYCR1 PYGM RBP4 RCAN1 RETN RPE65 SARS2 SCN1A SCN4A SCN5A SFTPC SFXN1 SFXN4 SHMT2 SLC12A3 SLC13A5 SLC19A3 SLC1A4 SLC25A10 SLC25A13 SLC25A15 SLC25A21 SLC25A25 SLC25A39 SLC2A1 SLC30A2 SLC34A1 SLC39A14 SLC39A8 SLC4A1 SLC4A11 SLC6A3 SLC8A3 SNCA SPATA18 SPTBN2 TARS2 TERT TF TFR2 TGFBR2 TH TIMM8A TLR4 TMPRSS6 TNFSF11 TNNI3 TOP1MT TPD52 TRAP1 TRMU TSFM TTPA TUBB1 TWNK TYMS UQCC2 UQCC3 VARS1 VIM WFS1 XDH
Column: DataSheet1.docx-0-gene
Caption: Click here for additional data file

Paper: PMC9234294
